Paper: PMC2671916
Gene lists read by software from the paper's tables and supplementary files (Rummagene). Names were converted to human gene symbols, whatever the organism studied; row order is not kept.

Column: msb200910.nxml--Human_orthologs
Caption: its protein sequence similarity to ITPRIP family, including inositol 1,4,5-triphosphate receptor interacting protein; see **Table III**  Functions predicted for selected genes from 333 DEGs shared by five mouse–prion combinationsNAPRT1BMP2KITPRIPL2PBXIP1VWA5AP11FERMT3ALDH1L2PLSCR2C10orf54SBNO2ANTXR1DTX3LEYA4CRISPLD2PTPLAD2SCRG1PARP12TMEM176ATMEM176BPHYHD1TMEM179BKIAA1949KIAA1430LOC374569C2orf72TMEM119KIAA1274
Genes (26): ALDH1L2, ANTXR1, BMP2K, C2orf72, CFAP97, CRISPLD2, DTX3L, EYA4, FERMT3, HACD4, ITPRIPL2, NAPRT, PALD1, PARP12, PBXIP1, PHYHD1, PLSCR2, PPP1R18, SBNO2, SCRG1, TMEM119, TMEM176A, TMEM176B, TMEM179B, VSIR, VWA5A
